Gene lists read by software from the paper's tables and supplementary files (Rummagene). Names were converted to human gene symbols, whatever the organism studied; row order is not kept.

Genes (16): PDP1 PLK1 KIF23 CHMP4B HMOX1 GPX4 ACSL4 CEP55 PDCD6IP TOMM20 MAP1LC3B GAPDH PLK2 PLK4 TSG101 PLK3
Column: ADVS-9999-e78310-s001.docx-3-Antibody

Paper: PMC13677074
